Paper: PMC11846399
Source: Rummagene, which extracts columns of genes from supplementary tables. Genes are given as human symbols even where the study used another organism, and not in the table's order.

Column: 12906_2025_4808_MOESM3_ESM.docx-1-Target
Genes (10): ACACA BAK1 CASP8 CTNNB1 CYP2C19 ERN1 MTOR PARP1 TOP1 TOP2A

Column: 12906_2025_4808_MOESM5_ESM.xlsx-C1140680-Gene
Genes (2227): ABCA4 ABCA7 ABCB1 ABCB6 ABCB9 ABCC1 ABCC10 ABCC2 ABCG2 ABHD2 ABI1 ABL1 ABO ABRAXAS1 ACACA ACE ACHE ACKR3 ACOT7 ACP3 ACR ACSL3 ACTB ACTBL2 ACTG1 ACTG2 ACTL6A ACTN3 ACTN4 ACVR1C ADAM10 ADAM12 ADAM17 ADAM19 ADAMDEC1 ADAMTSL4 ADGRE2 ADGRE5 ADH1B ADIPOQ ADM ADNP ADRA1A ADRA2B ADRB2 ADRM1 AFDN AFM AFP AGBL2 AGER AGO1 AGO2 AGR2 AGR3 AGTR1 AHR AHSA1 AHSG AICDA AIMP2 AK6 AKAP12 AKAP13 AKAP3 AKR1C1 AKT1 AKT2 AKT3 ALB ALDH1A1 ALDH1A2 ALDH2 ALDH5A1 ALK ALOX12 ALOX12B ALOX15 ALOX5 ALPP AMBP AMH AMHR2 AMPD3 ANAPC10 ANGPT1 ANGPT2 ANGPTL2 ANGPTL3 ANKLE1 ANKRD11 ANO1 ANPEP ANXA1 ANXA11 ANXA2 ANXA3 ANXA4 ANXA5 ANXA6 ANXA8 ANXA8L1 APAF1 APBB1IP APC APC2 APELA APEX1 APLN APLNR APOA1 APOBEC3B APOBEC3G APOE APP AQP1 AQP3 AQP5 AR AREG ARHGAP10 ARHGAP24 ARHGEF28 ARHGEF5 ARHGEF7 ARID1A ARID3B ARID4B ARL11 ARMCX1 ARMCX2 ARNT ARR3 ARRB1 ASCC1 ASNS ASPM ASRGL1 ASS1 ATAD1 ATAD2 ATAD5 ATF3 ATG5 ATG7 ATG9A ATM ATN1 ATP11B ATP7A ATP7B ATR ATRIP AURKA AURKB AXIN2 AXL B2M B4GALNT3 B4GALNT4 BABAM1 BACH1 BAD BAG3 BAGE BAIAP2L1 BAMBI BAP1 BARD1 BARX2 BAX BBC3 BBLN BCAR1 BCAT1 BCCIP BCHE BCL10 BCL2 BCL2L1 BCL2L11 BCL3 BCL6 BCL7A BCL9 BDH2 BDNF BECN1 BEX4 BHLHE22 BIRC2 BIRC3 BIRC5 BIRC6 BLM BMAL1 BMI1 BMP10 BMP4 BMP7 BMPR1B BMS1 BNC2 BNIP3 BNIP3L BOD1L1 BPHL BRAF BRAP BRCA1 BRCA2 BRD1 BRD2 BRD4 BRD7 BRIP1 BRMS1 BRMS1L BRS3 BSG BTG1 BTG3 BTN3A1 BTN3A2 BUB1 BUD31 C12orf75 C19orf12 C1GALT1 C20orf204 C3 CA9 CABLES1 CACNB1 CACUL1 CALB1 CALB2 CALCA CALCR CALM1 CALM2 CALM3 CALR CAMKK2 CAMKMT CAMP CAPG CAPN2 CAPNS1 CARM1 CASP14 CASP2 CASP3 CASP8 CASP9 CASR CAST CAT CATSPERZ CAV1 CBFB CBLL2 CBR1 CBS CBX2 CC2D1A CCDC54 CCDC80 CCK CCL15 CCL18 CCL19 CCL2 CCL20 CCL21 CCL22 CCL25 CCL5 CCL8 CCN1 CCN2 CCNA1 CCNB1 CCND1 CCND2 CCNE1 CCNG1 CCNH CCR1 CCR2 CCR4 CCR7 CCR9 CCT4 CD14 CD151 CD163 CD164 CD1A CD24 CD247 CD274 CD276 CD34 CD36 CD3E CD40 CD44 CD46 CD47 CD55 CD58 CD59 CD68 CD80 CD82 CD86 CD99 CDC123 CDC25A CDC25B CDC42 CDC6 CDC7 CDC73 CDCA5 CDCP1 CDH1 CDH11 CDH13 CDH6 CDK1 CDK12 CDK14 CDK19 CDK2 CDK2AP1 CDK4 CDK5 CDK5R1 CDK7 CDKN1A CDKN1B CDKN1C CDKN2A CDKN2B CDKN2D CDKN3 CDR2 CDX2 CEACAM1 CEACAM5 CEBPA CELSR3 CEMIP CERT1 CFLAR CGA CGB1 CGB2 CGB3 CGB5 CGB8 CHAC1 CHAF1A CHD2 CHD5 CHEK1 CHEK2 CHFR CHGB CHI3L1 CHIC1 CHKA CHMP2B CHMP4C CHP2 CHPT1 CHRD CHST11 CHST15 CIB1 CIB2 CIC CIP2A CIT CKAP2 CKAP4 CKB CLCA1 CLDN1 CLDN10 CLDN11 CLDN3 CLDN4 CLDN6 CLEC10A CLEC11A CLIC1 CLIC4 CLN3 CLOCK CLU CMA1 CNDP2 CNMD CNN1 CNR1 CNTN2 CNTN4 COL11A1 COL11A2 COL18A1 COL5A1 COMMD1 COMMD3-BMI1 COMT CORO1A COX5A COX5B COX8A CP CPOX CPT2 CREB1 CREB3 CREB3L4 CREBBP CREBZF CRK CRKL CRMP1 CRP CRYZ CS CSAG2 CSAG3 CSE1L CSF1 CSF2 CSF3 CSF3R CSK CSPP1 CST2 CST5 CST6 CSTB CT45A1 CTAG1A CTAG1B CTBP1 CTBP2 CTCF CTCFL CTHRC1 CTNNAL1 CTNNB1 CTNNBIP1 CTNNBL1 CTNND1 CTNND2 CTR9 CTSB CTSD CTSK CTSL CUL3 CUL4A CUX1 CX3CL1 CX3CR1 CXADR CXCL1 CXCL10 CXCL11 CXCL12 CXCL14 CXCL16 CXCL2 CXCL8 CXCL9 CXCR2 CXCR3 CXCR4 CXCR6 CYGB CYLD CYP17A1 CYP19A1 CYP1A1 CYP1A2 CYP1B1 CYP27B1 CYP2A7 CYP2B6 CYP2C8 CYP3A4 CYP3A5 DAAM1 DAB2 DACT1 DAPK1 DAPK2 DAXX DCC DCK DCLRE1C DCTN4 DCTN6 DDA1 DDB1 DDB2 DDIT3 DDIT4 DDR1 DDR2 DDX10 DDX4 DENR DEPTOR DESI2 DGCR8 DHDDS DHFR DHRS2 DIABLO DICER1 DIRAS3 DKK1 DKK3 DLC1 DLG2 DLK1 DLL4 DLX1 DLX4 DLX5 DMP1 DMRT1 DNA2 DNAH8 DNAJC15 DNER DNM1L DNM2 DNMT1 DNMT3A DNMT3B DOC2A DOCK1 DOCK4 DOK1 DOK2 DOT1L DPEP2 DPH1 DPP4 DPP8 DPP9 DPYD DSC3 DUSP1 DUSP3 DUSP5 DVL1 DYNLT3 DYRK1B E2F1 E2F2 E2F3 E2F6 ECHDC1 EDN1 EDNRA EEF1A1 EEF1A2 EFEMP1 EFEMP2 EFNA1 EGF EGFR EGLN1 EHF EHMT1 EIF1 EIF3A EIF4E EIF4EBP1 EIF5 EIF5A EIF5A2 EIF5AL1 EIF6 ELAVL2 ELF3 ELF5 ELK1 ELMO1 ELOB ELP1 EMILIN1 EML4 EMSY EN2 ENG ENOSF1 ENTPD1 EP300 EPAS1 EPB41L3 EPCAM EPHA1 EPHA2 EPHA3 EPHA7 EPHB2 EPHB3 EPHB4 EPHX1 EPS8 EPSTI1 ERAS ERBB2 ERBB3 ERBB4 ERCC1 ERCC2 ERCC3 ERCC4 ERCC5 ERCC6 EREG ERN1 ERV3-1 ERVW-1 ESR1 ESR2 ESRP1 ESRP2 ESRRA ETFA ETS1 ETS2 ETV4 ETV5 EYA2 EZH2 EZR F2R F2RL1 F2RL2 F2RL3 F3 F9 FABP4 FAIM2 FAM107A FAM168A FAM53B FANCA FANCD2 FANCF FANCG FANCM FAP FAS FASLG FASN FBLN1 FBLN5 FBP1 FBXW7 FCN2 FCN3 FDCSP FEN1 FERMT3 FGF1 FGF18 FGF19 FGF2 FGF3 FGF7 FGF9 FGFBP2 FGFR1 FGFR2 FGFR4 FGFRL1 FHIT FHL2 FHL5 FILIP1L FKBP14 FLNA FLNB FLOT1 FLT1 FLT4 FMR1 FN1 FNDC3A FOLR1 FOLR2 FOLR3 FOS FOSB FOSL1 FOSL2 FOXA1 FOXA2 FOXC2 FOXG1 FOXK1 FOXL2 FOXM1 FOXO1 FOXO3 FOXP1 FOXP3 FOXQ1 FOXR2 FRAT1 FRS2 FSCN1 FSD1 FSD1L FSHR FST FSTL1 FUT1 FXYD5 FZD4 FZD7 G6PC1 GAB1 GAB2 GABPA GADD45A GAL GALNT14 GALNT6 GALT GAPDH GAS6 GATA2 GATA3 GATA4 GATA5 GATA6 GBGT1 GBP1 GCHFR GCLC GCLM GCNT3 GDE1 GDF15 GDF2 GDNF GEMIN2 GEN1 GFPT2 GGCT GGNBP2 GHRH GINS2 GIPC1 GIPC2 GJA1 GJB1 GLB1 GLI1 GLI2 GNA12 GNAI2 GNE GNL3 GNRH1 GNRHR GOLGA6A GOLPH3 GOLPH3L GORASP1 GPC3 GPER1 GPI GPR137 GPR150 GPR4 GPR42 GPX3 GRAP2 GRB2 GRB7 GREB1 GRIK2 GRN GRP GRPR GSK3B GSN GSTA2 GSTK1 GSTM1 GSTM2 GSTO1 GSTO2 GSTP1 GSTT1 GSTZ1 GTF2H1 GTF2H5 GULP1 GUSB GZMB H2AC11 H2AC13 H2AC15 H2AC16 H2AC17 H2AX H2BC12 H2BC21 H3C1 H3C10 H3C11 H3C12 H3C2 H3C3 H3C4 H3C6 H3C7 H3C8 H4C1 H4C11 H4C12 H4C13 H4C14 H4C15 H4C2 H4C3 H4C4 H4C5 H4C6 H4C8 H4C9 HAMP HAPLN1 HARS1 HAUS6 HAVCR1 HAVCR2 HBEGF HCFC1R1 HDAC1 HDAC10 HDAC2 HDAC3 HDAC4 HDAC6 HDAC7 HDAC9 HEATR6 HECTD3 HELQ HGF HGFAC HIC1 HIF1A HIF1AN HIF3A HIPK2 HK2 HLA-DOA HLA-DRB1 HLA-DRB3 HLA-E HLA-G HM13 HMBOX1 HMCN1 HMGA1 HMGA2 HMGB1 HMGB3 HMMR HMOX1 HNF1B HNF4A HOOK2 HOXA1 HOXA10 HOXA11 HOXA4 HOXA5 HOXA7 HOXA9 HOXB13 HOXB3 HOXB9 HOXC6 HOXD1 HOXD11 HOXD3 HOXD9 HP HPGDS HPN HPR HPRT1 HPSE HRAS HRC HSD17B1 HSD17B12 HSD17B2 HSD17B7 HSDL2 HSF1 HSP90AA1 HSP90B1 HSPA14 HSPA1A HSPA1B HSPA2 HSPA4 HSPA5 HSPA9 HSPB1 HSPB2 HSPB3 HSPD1 HSPE1 HTRA1 HTRA2 HTRA3 HUS1 HUWE1 HYCC1 ICAM1 ICMT ICOS ID1 ID2 ID4 IDH1 IDO1 IFFO1 IFI27 IFITM1 IFNA1 IFNA13 IFNB1 IFNG IFT80 IGF1 IGF1R IGF2 IGF2BP1 IGF2BP2 IGF2BP3 IGF2R IGFBP1 IGFBP2 IGFBP3 IGFBP5 IGFBP7 IGSF9B IKBKB IKBKE IL10 IL11 IL11RA IL12A IL13 IL13RA2 IL15 IL15RA IL16 IL17A IL17D IL17RB IL18 IL1A IL1B IL1R1 IL1RN IL2 IL21 IL22 IL23A IL23R IL24 IL27 IL2RA IL33 IL4 IL4R IL6 IL6R IL6ST IL7 ILF3 ILK IMMP1L IMMP2L IMPA1 INCENP ING1 ING4 ING5 INHA INHBA INPP4B INSR INTS2 IP6K2 IPMK IQANK1 IQGAP1 IQGAP2 IRAK1 IRF1 IRF2 IRF4 IRS1 ISG20 ITCH ITGA2 ITGA5 ITGA6 ITGA8 ITGAE ITGAM ITGAV ITGB1 ITGB2 ITGB3 ITGB4 ITGB8 ITGBL1 ITK ITM2A JAG1 JAK1 JAK2 JAM3 JARID2 JMJD6 JRK JUN JUNB JUND KANSL1 KAT2A KAT2B KAT7 KAT8 KATNA1 KCNH2 KCNIP3 KCNMA1 KCNN3 KDM2A KDM2B KDM3A KDM4B KDM5A KDM6B KDR KEAP1 KHDRBS1 KIF14 KIF23 KIF26B KIF2A KIFC1 KISS1 KIT KITLG KL KLF2 KLF4 KLF5 KLF6 KLF8 KLF9 KLHL1 KLK1 KLK10 KLK11 KLK13 KLK14 KLK15 KLK3 KLK4 KLK5 KLK6 KLK7 KLK8 KLK9 KLRC4-KLRK1 KLRK1 KRAS KRIT1 KRT10 KRT17 KRT19 KRT5 KRT6C KRT9 L1CAM L3MBTL3 LAG3 LAMA3 LAMC2 LAMP3 LAMTOR5 LAPTM4B LARP1 LARP4 LATS2 LCAT LCK LCN2 LCP1 LDHA LDOC1 LEP LEPR LGALS1 LGALS3 LGALS8 LGMN LGR5 LGR6 LHCGR LIF LIG4 LILRB1 LIMD2 LIMK1 LIN28A LIN28B LIN7A LMNA LMX1A LMX1B LNPEP LOC100288966 LOX LPA LPAR1 LPAR2 LPAR3 LPP LRP1 LRP1B LRPAP1 LRPPRC LRRC3B LRRC46 LRRC59 LSR LTB4R2 LTBP1 LTF LUM LY75 LYPD4 LYVE1 LZTS1 MACC1 MACIR MAGEA1 MAGEA3 MAGED4 MAGED4B MAGI2 MAK16 MAL MAN1A1 MAP1LC3B MAP2K1 MAP2K4 MAP2K6 MAP2K7 MAP3K3 MAP3K5 MAP4 MAPK1 MAPK10 MAPK14 MAPK3 MAPK8 MAPT MARCHF1 MARCHF5 MARCHF7 MARCKS MASP2 MBD2 MBTPS1 MCAM MCAT MCL1 MCM3 MCPH1 MCTS1 MDC1 MDK MDM2 MDM4 MECOM MED13 MED19 MEF2A MEF2D MEGF8 MELK MEN1 MEOX1 MEST MET METTL3 MFAP5 MFN2 MGAT3 MGMT MIA MIB1 MICA MICALL2 MICU1 MIF MIMS2 MINDY4 MKI67 MKNK1 MLH1 MLIP MLLT10 MLLT11 MMP1 MMP13 MMP14 MMP15 MMP19 MMP2 MMP3 MMP7 MMP8 MMP9 MMRN1 MNAT1 MOAP1 MPO MPP2 MPZL1 MRC1 MRE11 MRPL23 MRPL28 MSC MSH2 MSH3 MSH5 MSH6 MSI1 MSI2 MSLN MSMB MSN MST1R MSX1 MT-CO1 MT-CO2 MTA1 MTA3 MTBP MTDH MTHFD1 MTHFR MTOR MTSS1 MTUS1 MUC1 MUC13 MUC16 MUC17 MUC2 MUC3A MUC3B MUC4 MUC5AC MUL1 MUS81 MUTYH MVD MXI1 MYB MYBL2 MYC MYCL MYCN MYD88 MYDGF MYH6 MYLK3 MYO18B MYO6 MYOD1 MYPN N4BP1 NAALADL2 NACC1 NANOG NAPRT NAPSA NAT2 NBN NBR1 NCALD NCAM1 NCK1 NCK2 NCOA3 NCOA4 NDC80 NDN NDRG1 NECTIN2 NECTIN3 NECTIN4 NEDD8 NEDD9 NEFH NEK11 NEK2 NEU1 NEU3 NEURL1 NF1 NF2 NFATC1 NFE2 NFE2L2 NFKB1 NFKBIA NFKBIB NGF NGFR NHERF2 NIBAN1 NID1 NID2 NISCH NKD1 NKX2-1 NLK NLRP2 NMBR NME1 NME1-NME2 NME2 NME3 NMI NOB1 NOLC1 NOS1 NOS2 NOS3 NOTCH1 NOTCH2 NOTCH3 NOTCH4 NPEPPS NPR1 NQO1 NQO2 NR1D1 NR1H2 NR1I2 NR1I3 NR2F2 NR2F6 NR3C1 NR5A1 NRAS NRG1 NRP1 NRSN2 NSD2 NSUN2 NSUN4 NT5E NTN1 NTRK1 NTRK2 NTRK3 NTS NTSR1 NUAK1 NUAK2 NUCKS1 NUDCD1 NUDT1 NUP107 NUP62 NXF3 NXPH2 NXT1 OCLN OGA OGFR OGG1 OLFM4 OPA1 OPCML OPN5 OSCAR OSM OTUB1 OVGP1 P4HB PADI4 PAEP PAF1 PAK1 PAK2 PAK3 PAK4 PAK5 PALB2 PALLD PALM2AKAP2 PAPPA PARD3 PARG PARP1 PAWR PAX1 PAX2 PAX8 PBK PBOV1 PBX1 PBXIP1 PCDH17 PCDH8 PCDH9 PCDHA1 PCDHB3 PCLAF PCM1 PCNA PCNT PCSK6 PCYT1A PDCD1 PDCD4 PDCD5 PDE4A PDGFA PDGFD PDIA3 PDIA4 PDK1 PDK4 PDLIM2 PDLIM4 PDLIM5 PDPN PDZK1IP1 PDZRN3 PEA15 PEBP1 PECAM1 PEG3 PELP1 PER2 PES1 PF4 PFN2 PGF PGK1 PGR PGRMC1 PHB1 PHB2 PHF13 PHF19 PHF20 PHLDA1 PI3 PIAS2 PIK3CA PIK3CB PIK3CD PIK3CG PIK3R1 PIK3R3 PIK3R4 PIM1 PIM3 PIN1 PIP PITX2 PKM PKP3 PLA2G1B PLAA PLAAT3 PLAAT4 PLAC1 PLAG1 PLAGL1 PLAGL2 PLAT PLAU PLCG1 PLEC PLEKHF1 PLG PLK1 PLK2 PLXNB1 PLXNB2 PMAIP1 PMEPA1 PML PMS1 PMS2 PNKD PNO1 PNPLA2 POLB POLD1 POLD2 POLDIP2 POLE POLR2A PON1 PON2 POP4 POSTN POTED POTEF POTEM POU4F3 POU5F1 POU5F1B PPA1 PPARD PPARG PPARGC1A PPAT PPIA PPM1D PPP1CC PPP1R12A PPP1R13L PPP1R15A PPP1R1A PPP1R2C PPP2R1A PPP2R1B PPP2R2A PPP2R2C PPRC1 PRB2 PRC1 PRDM2 PRDX1 PRDX5 PRICKLE4 PRKAA1 PRKAA2 PRKAB1 PRKAR1A PRKCA PRKCB PRKCI PRKDC PRKN PRKRA PRL PRLR PRMT5 PROCR PROM1 PROS1 PRP4K PRPF31 PRR11 PRRT2 PRSS21 PRSS22 PRSS3 PRSS8 PRTFDC1 PSAT1 PSD3 PSEN2 PSG5 PSIP1 PSMB4 PSMB8 PSMB9 PSMC3IP PSMD9 PTAFR PTBP1 PTBP2 PTCH1 PTCH2 PTEN PTGDR2 PTGDS PTGER3 PTGS1 PTGS2 PTHLH PTK2 PTK7 PTN PTP4A3 PTPA PTPN1 PTPN11 PTPN13 PTPN6 PTPRC PTPRU PTPRZ1 PTTG1 PUM1 PXDN PYCARD QRSL1 RAB22A RAB23 RAB25 RAB3GAP1 RAB3GAP2 RAB5A RABGEF1 RAC1 RAD21 RAD50 RAD51 RAD51B RAD51C RAD51D RAD52 RAF1 RAI14 RALBP1 RAP1A RAP1B RAPGEF1 RARA RASAL2 RASSF1 RASSF7 RB1 RB1CC1 RBBP6 RBFOX2 RBL2 RBM3 RBM38 RBM45 RBMS3 RBP1 RBP4 RBX1 RCBTB1 RCC2 RCCD1 RECQL REG1A REG4 RELA RENBP REST RET RETN RFC3 RGS10 RGS5 RHBDF2 RHOA RHOB RHOC RIF1 RIGI RIPK3 RMI1 RNASE3 RNASET2 RNF146 RNF19A RNF2 RNF20 RNF43 RNF8 ROBO1 ROBO3 ROCK1 ROCK2 ROR1 ROR2 ROS1 RPE65 RPH3AL RPL22L1 RPL23A RPL39L RPS6KA1 RPS6KA6 RPS6KB1 RPS7 RRAS2 RRM2 RSAD2 RSF1 RSPO1 RTKN2 RUNX1 RUNX1T1 RUNX2 RUNX3 RUVBL1 RYK S100A1 S100A10 S100A11 S100A14 S100A4 S100A6 S100A7 S100B SAA1 SAA4 SACK1D SALL2 SALL4 SATB1 SBSN SCAF1 SCAF11 SCAI SCD SCGB1A1 SCGB2A1 SCN1A SCO2 SDC1 SELENBP1 SELP SEM1 SEMA3A SEMA4D SEMA6A SEMG1 SENP1 SERBP1 SERPINA1 SERPINA3 SERPINA5 SERPINA6 SERPINB2 SERPINB3 SERPINC1 SERPIND1 SERPINE1 SERPINF1 SERPING1 SERTAD1 SESN2 SETD2 SETD7 SETDB1 SFN SFRP1 SFRP4 SFRP5 SFTPD SGK1 SGTA SH2B3 SHARPIN SHBG SHMT1 SIK2 SIK3 SIM2 SIRT1 SIRT2 SIRT3 SIRT5 SIRT6 SIX1 SKAP1 SKP2 SLC11A2 SLC12A3 SLC12A5 SLC12A9 SLC13A2 SLC13A5 SLC16A1 SLC16A3 SLC22A10 SLC22A16 SLC22A2 SLC22A3 SLC25A3 SLC25A37 SLC26A3 SLC27A2 SLC2A1 SLC2A3 SLC2A4 SLC2A5 SLC30A1 SLC31A1 SLC31A2 SLC35A2 SLC39A4 SLC4A11 SLC52A2 SLC5A5 SLC5A6 SLC6A1 SLC6A12 SLC6A8 SLC7A5 SLCO1B1 SLCO1B3 SLCO6A1 SLIT2 SLIT3 SLPI SLX4 SMAD2 SMAD3 SMAD4 SMAD6 SMAD7 SMARCA1 SMARCA4 SMARCB1 SMC2 SMPD1 SMUG1 SMURF1 SMYD3 SNAI1 SNAI2 SNAP23 SNAP29 SNCA SNCG SOAT1 SOCS1 SOCS3 SOD1 SOD2 SOHLH2 SORBS2 SOS1 SOX1 SOX11 SOX17 SOX18 SOX2 SOX3 SOX4 SOX6 SOX7 SOX9 SP1 SPA17 SPAG7 SPAG9 SPARC SPARCL1 SPATA2 SPDEF SPDYA SPECC1 SPG7 SPHK1 SPINK1 SPINK13 SPINT1 SPINT2 SPMAP2 SPMIP5 SPOCK1 SPOCK2 SPOP SPP1 SPPL3 SPRY1 SPRY4 SPSB1 SQSTM1 SRA1 SRD5A2 SREBF1 SRPX SRR SRRM2 SRSF10 SRSF3 SRY SSH3 SST SSTR4 ST14 ST3GAL1 ST6GAL1 ST6GALNAC1 STAG1 STAG3 STAT1 STAT3 STAT4 STAT5A STAT5B STC1 STC2 STEAP1 STIL STING1 STIP1 STK11 STMN1 STOML2 STOML3 STS STUB1 STX1A SUB1 SUFU SULF1 SULT1E1 SUSD2 SWAP70 SWSAP1 SYCE1L SYCP2 SYK SYNE1 SYT1 SYTL2 TAB1 TAB3 TACSTD2 TAP1 TARS1 TARS2 TARS3 TBC1D8 TBC1D9 TBCE TBX15 TCEAL7 TCF12 TCF21 TCF7L2 TCHP TCTN2 TEAD1 TEK TENM2 TENM4 TEP1 TERF2IP TERT TES TESC TET1 TET3 TEX11 TEX19 TFAM TFAP2A TFEB TFF1 TFPI TFPI2 TGFA TGFB1 TGFB3 TGFBI TGFBR1 TGFBR2 TGIF2 TGM2 THBD THBS1 THBS2 THEMIS2 THOC1 THRA THY1 TICAM2 TIE1 TIMELESS TIMM8A TIMP1 TIMP2 TIMP3 TIPARP TK1 TKT TLE3 TLR2 TLR4 TLR7 TLR8 TLR9 TM4SF1 TM7SF2 TMED2 TMED7 TMED7-TICAM2 TMEM14A TMEM158 TMEM45A TMEM88 TMEM97 TMPRSS3 TMPRSS4 TMSB10 TMSB4X TNF TNFAIP8 TNFRSF10A TNFRSF10C TNFRSF11A TNFRSF11B TNFRSF12A TNFRSF13C TNFRSF14 TNFRSF1A TNFRSF21 TNFRSF4 TNFRSF6B TNFRSF9 TNFSF10 TNFSF15 TNFSF9 TNK2 TNKS TNMD TNS4 TNXB TOMM34 TOP1 TOP2A TOPBP1 TOR2A TOX3 TP53 TP53BP1 TP63 TP73 TPD52 TPM4 TPX2 TRAF2 TRAP1 TRIAP1 TRIM13 TRIM16 TRIM27 TRIM28 TRIM44 TRIM50 TRIM52 TRIM56 TRIM59 TRIT1 TRMT11 TRMT9B TRPC1 TRPC3 TRPM7 TRPV6 TRRAP TSC1 TSC2 TSG101 TSGA10 TSHR TSPAN12 TSPYL5 TTLL5 TTR TUBB3 TUG1 TUSC2 TUSC3 TWIST1 TWIST2 TWNK TXNDC17 TYMP TYMS UBAP2 UBASH3B UBB UBC UBE2C UBE2F UBE2I UBE2M UBE2N UBE2Z UBL4B UBR5 UBXN11 UCHL1 UCHL3 UCHL5 UGT1A1 UHRF1 UIMC1 ULK1 UMOD UNC93A UPK3B UQCRFS1 URI1 USE1 USF1 USHBP1 USP1 USP11 USP13 USP14 USP17L2 USP39 USP47 USP7 USP9X UTP14C UTRN UVRAG VASH1 VASH2 VCAM1 VCAN VDR VEGFA VEGFB VEGFC VEGFD VEPH1 VGF VHL VIM VMP1 VPS13C VPS37A VPS51 VSIG4 VSIR VTA1 VTCN1 VTN WASF3 WDFY2 WDR77 WEE1 WFDC2 WNK1 WNT10A WNT11 WNT2B WNT5A WNT7A WRAP53 WT1 WWOX WWP2 WWTR1 XAF1 XBP1 XDH XIAP XPA XPC XPO1 XRCC1 XRCC2 XRCC3 YAP1 YBX1 YEATS4 YWHAZ ZBTB17 ZC3H18 ZEB1 ZEB2 ZFYVE9 ZG16B ZMYND10 ZNF143 ZNF217 ZNF277 ZNF281 ZNF318 ZNF365 ZNF385B ZNF398 ZNF415 ZNF654 ZNF671 ZNRD2
